Paper: PMC6771495 (part 4 of 4)
Source: Rummagene, which extracts columns of genes from supplementary tables. Genes are given as human symbols even where the study used another organism, and not in the table's order.

Column: PRCA-13-na.nxml--Gene_symbol
Caption: cytoplasm and/or in extracellular region has been found for MTCO2, DES, HBB, DCD (Table **3**)  List of 19 proteins showing significant changes in compartmentalized abundance (Sc, Sn) in the absence of significant changes in total fractionSLC3A2MTCO2aMYL3SLC25A4MYH6DSPDESCASP14aHBBHBA2DCDDSG1DSC1GNA13TSTFUBP1LYARCALML5MTCH2
Genes (19): SLC25A4 FUBP1 MYL3 MT-CO2 SLC3A2 LYAR HBB DCD CALML5 CASP14 HBA2 DES DSC1 DSG1 GNA13 MYH6 DSP MTCH2 TST

Column: PRCA-13-na-s001.xlsx-107-set-master-Unnamed_0; PRCA-13-na-s001.xlsx-107-set-master-Unnamed_75
Caption: a minimum three SILAC ratio counts for the reliable quantification of the identified proteins (**Table S2**)  Supporting Information  Click here for additional data file
Genes (101): GNB1 CORO1C P4HA2 SARS2 S100A7 SEC22B CASP14 YBX1 SLC25A4 DSC1 ATP2A2 MYL2 TST KPNA2 GATD3 ANXA1 TMX1 LXN GPD1L SERPINB3 APCS DMD FAF2 CALML5 PPIC GPX4 EWSR1 HINT2 DSP ACTA1 MYH7 MT-CO2 S100A9 UGGT1 ACTN2 MYL3 TTR LGALS7 ITPR3 PSMC3 UFL1 CA2 GNAQ AARS1 ANP32E CTNND1 CRABP1 SLC1A5 HBB P4HA1 DCD MB SH3GLB2 GLG1 GNA13 GNAS SLC3A2 KRT6B GNPNAT1 NAGK CRYAB FUBP1 YARS1 TNNC1 LYZ AKR1A1 GLOD4 MRPL37 DES PAICS LAMTOR1 AK1 PA2G4 NPEPL1 KRT2 OXCT1 RAB3D SYNGR2 BLVRB CYB5R3 EMC3 STOM IDH1 ARPC3 DSG1 GDPD3 CKMT2 NANS STARD10 FGG SFXN1 ACAD9 GPRC5A PRMT1 MTCH2 UNC80 OAT PHGDH GSTM3 LYAR TTN

Column: PRCA-13-na-s001.xlsx-107-set-master-Unnamed_7
Caption: a minimum three SILAC ratio counts for the reliable quantification of the identified proteins (**Table S2**)  Supporting Information  Click here for additional data file
Genes (100): LAMTOR1 GPRC5A LYAR DSC1 DMD GPX4 SLC1A5 UFL1 KRT6B DSG1 CYB5R3 YBX1 DSP CKMT2 CA2 GNPNAT1 AKR1A1 UGGT1 FUBP1 ACAD9 GNAQ ANXA1 PA2G4 IDH1 ACTA1 SLC3A2 YARS1 PAICS GLG1 FGG P4HA1 ACTN2 S100A7 TTN SERPINB3 CRYAB AK1 CTNND1 STARD10 OAT DES EMC3 CASP14 SEC22B SARS2 TST MYL3 FAF2 LYZ ARPC3 BLVRB MT-CO2 LXN CALML5 NANS MTCH2 UNC80 TNNC1 AARS1 RAB3D PRMT1 GSTM3 DCD ITPR3 KPNA2 GNB1 SH3GLB2 ANP32E EWSR1 S100A9 MB HINT2 MYL2 APCS STOM OXCT1 KRT2 PPIC GDPD3 SLC25A4 CRABP1 NPEPL1 GPD1L NAGK SFXN1 ATP2A2 TTR CORO1C LGALS7 TMX1 GNA13 PHGDH GLOD4 SYNGR2 GATD3 MRPL37 P4HA2 GNAS HBB PSMC3

Column: PRCA-13-na-s001.xlsx-107-set-master-Unnamed_26; PRCA-13-na-s001.xlsx-107-set-master-Unnamed_51; PRCA-13-na-s001.xlsx-107-set-names-Unnamed_0
Caption: a minimum three SILAC ratio counts for the reliable quantification of the identified proteins (**Table S2**)  Supporting Information  Click here for additional data file
Genes (100): SYNGR2 KRT6B ANP32E GLG1 IDH1 ITPR3 ATP2A2 SARS2 GPX4 ANXA1 ACTA1 P4HA1 BLVRB FAF2 DSG1 PAICS MYL2 PPIC RAB3D EMC3 FGG GNA13 TMX1 LYAR GNPNAT1 CORO1C SERPINB3 STOM GPD1L S100A9 FUBP1 AK1 CYB5R3 OXCT1 GATD3 EWSR1 DSP YBX1 OAT MYL3 GDPD3 DES GNB1 LAMTOR1 NAGK UFL1 CRABP1 MT-CO2 MYH7 GPRC5A AKR1A1 DCD LYZ MRPL37 PHGDH TNNC1 PA2G4 CALML5 PRMT1 SLC1A5 APCS TST LGALS7 GLOD4 UNC80 PSMC3 ACTN2 HBB SFXN1 CTNND1 NPEPL1 NANS UGGT1 CKMT2 ARPC3 KRT2 YARS1 LXN ACAD9 MB SLC3A2 KPNA2 CA2 GNAQ CRYAB TTN STARD10 S100A7 TTR GSTM3 MTCH2 P4HA2 HINT2 DSC1 SEC22B GNAS SLC25A4 AARS1 DMD SH3GLB2

Column: PRCA-13-na-s001.xlsx-107-set-master-Unnamed_33
Caption: a minimum three SILAC ratio counts for the reliable quantification of the identified proteins (**Table S2**)  Supporting Information  Click here for additional data file
Genes (94): OXCT1 GPX4 P4HA1 YBX1 BLVRB NAGK PRMT1 TST APCS GNAS ACAD9 CRYAB GLG1 AKR1A1 NPEPL1 GDPD3 DSP OAT CTNND1 MT-CO2 MRPL37 UGGT1 ITPR3 SERPINB3 HBB PA2G4 S100A9 NANS MYL2 CA2 CALML5 PSMC3 ANP32E PAICS ARPC3 GSTM3 ANXA1 EMC3 IDH1 LAMTOR1 CORO1C MYH7 STOM DSG1 GNB1 FAF2 DMD SLC1A5 GPRC5A GATD3 LYZ RAB3D P4HA2 HINT2 ACTA1 MB LXN FUBP1 MTCH2 SLC25A4 LGALS7 KPNA2 GPD1L SYNGR2 PHGDH AARS1 SLC3A2 SFXN1 SEC22B KRT6B DSC1 CRABP1 MYL3 DES TTN S100A7 YARS1 CYB5R3 GNA13 DCD FGG GLOD4 TNNC1 SH3GLB2 TMX1 LYAR SARS2 PPIC ACTN2 CKMT2 AK1 STARD10 GNPNAT1 TTR

Column: PRCA-13-na-s001.xlsx-107-set-master-Unnamed_58
Caption: a minimum three SILAC ratio counts for the reliable quantification of the identified proteins (**Table S2**)  Supporting Information  Click here for additional data file
Genes (73): ARPC3 NANS GLG1 EMC3 GNA13 UGGT1 ACTA1 MB OAT S100A9 TMX1 ACAD9 KPNA2 P4HA2 DSP SLC3A2 MYL3 HBB TNNC1 SFXN1 GATD3 LYAR GPRC5A TTN SYNGR2 GNAS CTNND1 DES MYL2 UFL1 KRT2 TST SARS2 IDH1 PA2G4 CALML5 NPEPL1 DCD LYZ DMD MT-CO2 PAICS GNAQ AARS1 RAB3D ATP2A2 CKMT2 DSG1 LGALS7 LAMTOR1 CYB5R3 EWSR1 FAF2 YARS1 ANXA1 STOM YBX1 SEC22B MRPL37 SLC1A5 GDPD3 OXCT1 FUBP1 P4HA1 MTCH2 S100A7 CRYAB DSC1 HINT2 SLC25A4 PPIC GNB1 ACTN2
